Paper: PMC9217932
Gene lists read by software from the paper's tables and supplementary files (Rummagene). Names were converted to human gene symbols, whatever the organism studied; row order is not kept.

Column: 41598_2022_Article_13864.nxml--Hsap
Caption: 21 proteins out of the 100 C. elegans SIN-**3**  Caenorhabditis elegans SIN-3 protein interactors conserved in SIN3 interactome of other model organisms (Cele, Caenorhabditis elegans Hsap, Homo sapiens; Mmus, Mus musculus; Drer, Danio rerio; Dmel, Drosophila melanogaster; Scer, Saccharomyces cerevisiae)GATAD2ATAL1KDM5BSP3, KLF1GATA4MNT, MXD1, MXD4, MXI1, MAXTHRABSIN3A, SIN3BSOX2NANOGETV6Gli1
Genes (6): HCFC1 KDM5A NKX2-2 NKX3-2 NR1D2 SOX2

Column: 41598_2022_Article_13864.nxml--Mmus
Genes (7): ETV6 GATA4 GATAD2A KDM5B NANOG SOX2 TAL1
